Paper: PMC13809733
Gene lists read by software from the paper's tables and supplementary files (Rummagene). Names were converted to human gene symbols, whatever the organism studied; row order is not kept.

Column: JEP-32-0-s001.docx-2-
Genes (6): C5, C2, C4A, C7, C3, C6
